Paper: PMC10280147
Source: Rummagene, which extracts columns of genes from supplementary tables. Genes are given as human symbols even where the study used another organism, and not in the table's order.

Column: CPR-56-e13398-s003.xlsx-Sheet1-Unnamed_3
Caption: (QPS‐101, Toyobo). The primer and probe sequences for the genes are listed in Table **S2**  Table S2. Sequences of primers and probes used for the qPCR  Click here for additional data file
Genes (6): CCL2 GAPDH MDM2 RNF168 TGFB2 TP53INP1
